Paper: PMC5101692
Gene lists read by software from the paper's tables and supplementary files (Rummagene). Names were converted to human gene symbols, whatever the organism studied; row order is not kept.

Column: 13567_2016_Article_398.nxml--Gene_name
Caption: Primers used to detect the EBD **1**  Primer sequences used for quantitative reverse transcriptase PCRGAPDHβ-ActinRPL17RPL27ARPL30RPL32RPS5TLR2TLR4NLRC5CCL2CXCL9CXCL10CXCL11EBD1LysozymeLipocalin 2LactoferrinUteroferrinSLPIP19sPLA2TIMP1
Genes (17): RPL30, NLRC5, RPL27A, TLR2, RPL17, COL7A1, CXCL10, CXCL11, TIMP1, RPL32, CXCL9, RPS5, PLA2G2A, GAPDH, CCL2, TLR4, SLPI

Column: 13567_2016_398_MOESM2_ESM.xlsx-Tabelle1-gene
Genes (11): CXCL11, NLRC5, TIMP1, CXCL10, TLR4, SLPI, COL7A1, CCL2, TLR2, CXCL9, LCN2
